Paper: PMC11461833
Gene lists read by software from the paper's tables and supplementary files (Rummagene). Names were converted to human gene symbols, whatever the organism studied; row order is not kept.

Column: 41598_2024_74621_MOESM3_ESM.xlsx-Table_S2-Table_S2_Sequences_of_primers_for_qPCR_analysis
Genes (8): CDKN2A, CXCL8, GAPDH, IL6, LMNA, STXBP5, STXBP6, TP53
